Paper: PMC9662923 (part 1 of 2)
Source: Rummagene, which extracts columns of genes from supplementary tables. Genes are given as human symbols even where the study used another organism, and not in the table's order.

Column: can-21-0086_table_st2_suppst2.xlsx-Table_S2A-gene
Caption: The genetic determinants of the mutational propensities. A) The integrated regression results of 2,314 unique candidate genes. B) The instrumental variable regression results of 485 unique E-genes. C) The instrumental variable regression results of 1,427 unique I-genes. D) The overlapped genes between E-genes and I-genes  Click here for additional data file
Genes (2287): A2M, A4GNT, AADACL2, AARS2, ABCA1, ABCA10, ABCA2, ABCA9, ABCD4, ABCF2, ABCF3, ABCG8, ABHD1, ABI3, ABL2, ABLIM3, ACAA1, ACACA, ACADL, ACER1, ACLY, ACOT1, ACOT2, ACSL1, ACSM5, ACTL7A, ACTN1, ACTR10, ACTR1B, ACTR2, ACVR1, ADAD1, ADAM18, ADAM29, ADAM30, ADAMTS19, ADAMTS3, ADAMTS5, ADAMTS6, ADAMTS7, ADAMTS9, ADARB2, ADAT2, ADCY10, ADCY8, ADIPOQ, ADIPOR1, ADIPOR2, ADNP2, ADORA2B, ADORA3, ADPRH, ADPRHL1, ADRB3, ADRM1, AEBP1, AFAP1, AFG2B, AFM, AFP, AGAP1, AGAP2, AGAP3, AGBL1, AGER, AGFG1, AGMAT, AGTR1, AHCTF1, AHDC1, AHI1, AHRR, AHSG, AHSP, AIFM3, AK2, AKNA, AKNAD1, AKR1A1, AKR1C1, AKR1C3, AKR7A3, ALDH2, ALG11, ALG3, ALG8, ALK, ALPK3, ALX1, AMACR, AMDHD2, AMIGO1, AMIGO3, AMMECR1L, AMY2A, ANAPC1, ANGPTL3, ANGPTL6, ANGPTL7, ANKRA2, ANKRD10, ANKRD17, ANKRD23, ANKRD29, ANKRD31, ANKRD34B, ANKRD36B, ANKRD40, ANKRD54, ANKRD9, ANKS6, ANKZF1, ANLN, ANO5, ANO9, ANTXR2, ANXA1, ANXA11, AOC3, AP1B1, AP3B1, AP3M2, AP3S2, APBA3, APCDD1, APH1B, APOA4, APOBEC3G, APOL1, APOL6, APPL1, AQP11, ARAP1, ARAP3, ARB2A, ARC, ARF3, ARG2, ARHGAP10, ARHGAP11B, ARHGAP17, ARHGAP20, ARHGAP30, ARHGAP31, ARHGEF10, ARHGEF11, ARHGEF15, ARHGEF16, ARHGEF17, ARHGEF37, ARID3A, ARID4B, ARK2C, ARL16, ARL2, ARMC2, ARMC5, ARMC7, ARMC8, ARPC2, ARRDC3, ASAH1, ASAP2, ASB4, ASCL3, ASS1, ASTL, ASXL1, ATCAY, ATE1, ATG10, ATM, ATOH8, ATP10D, ATP11A, ATP1A1, ATP1A3, ATP2A3, ATP2C1, ATP4A, ATP5PF, ATP8B4, ATXN2L, AURKB, AURKC, AVIL, AVPR1A, AXIN1, B3GNT2, B3GNT4, B3GNT5, B4GALNT4, B4GALT6, BACC1, BAZ2A, BBOX1, BBS9, BCAP29, BCAS1, BCAT1, BCL11A, BDH1, BEST1, BFAR, BFSP1, BHLHE41, BID, BIK, BIN1, BIRC3, BIRC6, BIVM, BLTP2, BLVRA, BMAL2, BMP1, BMP2K, BMP6, BMP8B, BMPR2, BNIP2, BOD1, BRCA1, BRCA2, BRD10, BRDT, BRF2, BRI3BP, BRSK1, BRWD1, BSCL2, BSDC1, BTG3, BTNL2, BTNL3, BUB3, BUD13, C11orf87, C12orf43, C12orf60, C15orf40, C16orf89, C19orf44, C1D, C1QA, C1QL2, C1QTNF1, C1QTNF7, C1QTNF9, C1orf216, C1orf35, C2, C22orf15, C2CD4A, C3orf22, C3orf52, C3orf70, C4A, C4orf33, C5orf24, C5orf47, C6orf120, C7, C7orf57, CA3, CA4, CA7, CABLES1, CABP4, CACNA1B, CACNA1G, CACNA1S, CACNB3, CACNG1, CACNG5, CAD, CADM1, CADM3, CALB1, CALCB, CALHM1, CALML6, CAMK2B, CAMK4, CAMKK2, CAP2, CAPN10, CAPN12, CAPN14, CAPN2, CAPS2, CARD6, CASP14, CASP5, CASZ1, CATSPER1, CATSPER4, CC2D2B, CCDC12, CCDC125, CCDC137, CCDC138, CCDC144A, CCDC146, CCDC15, CCDC157, CCDC158, CCDC159, CCDC18, CCDC34, CCDC39, CCDC42, CCDC47, CCDC50, CCDC59, CCDC66, CCDC68, CCDC69, CCDC71, CCDC74A, CCDC8, CCDC87, CCDC90B, CCKBR, CCL22, CCN4, CCNB2, CCNE2, CCNG1, CCNP, CCT5, CCT8L2, CD163, CD19, CD1A, CD1C, CD200R1, CD300A, CD36, CD3D, CD40, CD5L, CD96, CDAN1, CDC42EP3, CDC73, CDH1, CDH11, CDH17, CDH23, CDH8, CDHR5, CDK11B, CDK13, CDK15, CDK18, CDR2L, CDS1, CEACAM21, CEBPZ, CEL, CELF3, CENPE, CENPP, CENPQ, CEP152, CERCAM, CES1, CFAP141, CFAP251, CFHR3, CFTR, CGB1, CGB2, CGN, CGREF1, CHAC1, CHCHD2, CHCHD5, CHD1, CHD4, CHEK2, CHI3L1, CHIA, CHMP2B, CHMP6, CHORDC1, CHRFAM7A, CHRNA9, CHST12, CHST15, CHST5, CHUK, CIBAR2, CIDEA, CIDEC, CIITA, CKAP2L, CLASP2, CLC, CLCA1, CLCN2, CLCN7, CLCNKA, CLDN9, CLEC7A, CLIP2, CLPTM1L, CLU, CLVS1, CLYBL, CMTM5, CNGB1, CNN1, CNOT1, CNOT12, CNOT6L, CNST, CNTLN, CNTN2, CNTN3, CNTN5, CNTNAP2, CNTROB, COL11A1, COL11A2, COL13A1, COL1A2, COL5A3, COL6A2, COMMD1, COMMD9, COPA, COPB2, COQ7, CORO2A, CORO7, COXFA4L3, CPA3, CPEB1, CPLX1, CPM, CPN1, CPNE1, CR1, CRACD, CRBN, CRCT1, CREBBP, CRELD2, CRISPLD2, CRNKL1, CRTAC1, CRYAB, CRYBA2, CRYBA4, CRYBB3, CSF2RB, CSF3R, CSGALNACT1, CSH1, CSH2, CSMD1, CSPG5, CSRNP3, CSRP1, CST2, CST3, CSTA, CSTF1, CTNNAL1, CTRB2, CTRC, CTSO, CTSW, CTU1, CTXN2, CTXN3, CUTA, CWF19L1, CWF19L2, CXCL12, CXCL2, CXCL5, CXCR4, CYB5D2, CYC1, CYLC2, CYLD, CYP11B2, CYP1A1, CYP1A2, CYP1B1, CYP26B1, CYP26C1, CYP27A1, CYP2R1, CYP2U1, CYP3A43, CYP4B1, CYP4F2, CYP7A1, CYTH4, D2HGDH, DAB2, DACT1, DAGLB, DALRD3, DBF4, DBR1, DCAF13, DCAF4, DCAF8, DCAKD, DCC, DCDC2B, DCHS2, DCLK2, DCP1A, DCPS, DDB2, DDHD1, DDIT4L, DDX1, DDX10, DDX59, DEF8, DEFA1B, DEFB124, DEFB134, DEFB135, DEFB136, DEGS1, DEK, DENND10, DENND2B, DENND2D, DENND5B, DEPDC5, DEPDC7, DGKQ, DHFR, DHRS1, DHRS3, DHX9, DIAPH3, DIPK1A, DIS3L, DIS3L2, DISP2, DLG2, DLG4, DLGAP5, DLL3, DMRTB1, DMXL1, DNAH1, DNAH14, DNAH7, DNAI2, DNAI3, DNAI7, DNAJA2, DNAJA4, DNAJB11, DNAJB9, DNAJC16, DNAJC30, DNHD1, DNMT1, DOCK3, DPEP3, DPF2, DPP4, DPP6, DPP7, DPT, DRD4, DSC3, DTNB, DTWD2, DUSP11, DUSP16, DUSP18, DUSP4, DVL3, DYNC1H1, DYNC2LI1, E2F3, EBF4, EBPL, ECH1, ECHS1, ECPAS, EDIL3, EDNRB, EEF1D, EEF1G, EEF2, EEF2K, EFCAB5, EFCAB6, EFR3A, EGFLAM, EHD4, EHMT1, EID3, EIF2B2, EIF3C, EIF3D, EIF3J, EIF4E1B, EIF4G1, EIF5, ELMOD1, ELOVL4, EMILIN2, EMILIN3, EMP2, ENDOG, ENKUR, ENO2, ENOPH1, ENPEP, ENPP3, ENPP6, ENTREP3, EP300, EPC2, EPHA1, EPHA10, EPHX1, EPHX2, EPM2AIP1, EPPK1, EPRS1, EPS15, EPYC, ERAP2, ERC1, ERCC4, ERCC5, ERG, ERI2, ERMAP, ERP29, ESCO1, ESCO2, ESPL1, ESRRA, ETAA1, ETS1, EVI2A, EVL, EVX1, EVX2, EXD3, EXOC3, EXOSC10, EXOSC4, EXOSC6, EXT2, EXTL2, EYA1, FABP6, FABP7, FADS2, FAHD1, FAHD2B, FAM114A1, FAM114A2, FAM135B, FAM13C, FAM149A, FAM153A, FAM161A, FAM169A, FAM174B, FAM177A1, FAM178B, FAM181B, FAM194C, FAM81A, FAM8A1, FANCC, FANK1, FASTKD2, FAT3, FBF1, FBN2, FBXO3, FBXO38, FBXO5, FBXO9, FBXW11, FCGBP, FCRL3, FCRL5, FCRLA, FEZ2, FEZF1, FGB, FGF12, FGF7, FGFR1OP2, FGFR3, FGFR4, FH, FHIP1A, FHIP2A, FIGLA, FIZ1, FKBP10, FKBP7, FKBP9, FLNC, FLVCR2, FMNL1, FMNL2, FMNL3, FNBP4, FNDC1, FNIP1, FOSB, FOXC2, FOXE3, FOXJ2, FOXK2, FOXN3, FOXO1, FOXP4, FOXRED2, FOXS1, FRAS1, FRG2B, FRMD3, FRMD5, FSD2, FSTL4, FUT2, FUT6, FUT8, FUT9, FUZ, FYB2, FZD7, G6PC1, G6PC2, GAB2, GAB4, GABRD, GABRR2, GAK, GAL3ST4, GALE, GALM, GALNT3, GALNT5, GALNT8, GAN, GANAB, GARIN2, GARIN4, GAS7, GASK1A, GATA4, GATA6, GATD3, GBX1, GBX2, GCDH, GCM1, GCOM1, GDF3, GDI2, GEMIN4, GEMIN5, GFOD2, GGA3, GGT1, GGTLC1, GH2, GIGYF2, GJA3, GJB4, GLDN, GLI2, GLIPR1L2, GLMN, GLO1, GLT1D1, GLT6D1, GLYAT, GMIP, GNAO1, GNAS, GNB1L, GNB4, GNL2, GNRH1, GOLGA3, GOLGA6B, GOLGA6C, GOLIM4, GOLPH3L, GON4L, GOT2, GPATCH1, GPATCH4, GPATCH8, GPBP1L1, GPC2, GPHRA, GPR142, GPR148, GPR18, GPR20, GPR26, GPR35, GRAMD1C, GRB14, GREB1L, GRIA2, GRIN2A, GRK6, GRN, GSDMC, GSG1L, GSN, GSTA5, GSTT2, GTF2E2, GTF2F1, GTF3C3, GTF3C4, GTSE1, GXYLT1, GYPA, GZMM, H2AZ2, H2BC9, H6PD, HAO1, HAPLN1, HAUS2, HAUS5, HAVCR1, HBEGF, HCFC1R1, HCN3, HDAC5, HEATR4, HEBP2, HECTD1, HECTD3, HEG1, HEMK1, HERC1, HERC2, HES1, HEXB, HFE, HGS, HHAT, HIC2, HIF1A, HIP1, HKDC1, HLF, HMBOX1, HMGCLL1, HNF4A, HNRNPA0, HNRNPAB, HNRNPH1, HOMER2, HOMEZ, HOOK1, HOXA4, HOXC11, HOXD12, HP, HPR, HRNR, HS1BP3, HS3ST1, HS3ST3A1, HS3ST3B1, HS3ST5, HSF2, HSF4, HSF5, HSPA12B, HSPA2, HSPA4L, HSPBP1, HSPH1, HTN3, HTR4, HTRA2, HUS1B, ICAM3, ICOS, IFI35, IFIT5, IFITM2, IFNA5, IFNB1, IFT52, IFT54, IFT81, IGF2R, IGFALS, IGFBP3, IGFL1, IGHMBP2, IGSF11, IGSF9B, IKZF4, IL11RA, IL13, IL16, IL17RB, IL17RC, IL17REL, IL19, IL1RN, IL21R, IL22, IL2RB, IL31RA, IL32, IL4, IL6R, IL6ST, ILDR1, IMPDH2, INCENP, ING1, INHBB, INHBE, INMT, INPP5F, INSM2, INSYN1, INTU, IPO11, IPPK, IQCF2, IRAK4, IRF7, IRF8, IRX2, ISLR2, ISOC1, ISYNA1, ITGA2, ITGA7, ITGB3BP, ITGB5, ITIH5, ITM2B, ITPRID1, JAM3, JDP2, JHY, JMJD4, JOSD1, JPH3, JPH4, JSRP1, KATNAL1, KATNIP, KCNA3, KCNAB2, KCNC2, KCNJ1, KCNJ10, KCNJ15, KCNJ16, KCNK7, KCNN3, KCNQ3, KCNQ4, KCNV2, KDM1B, KDM2A, KDM5A, KDM5B, KDM6B, KIAA0586, KIAA0753, KIAA1143, KIAA1217, KIAA1586, KIAA1755, KIF13A, KIF16B, KIF20A, KIF3C, KIF4B, KIF7, KIFC2, KIR2DL1, KIR2DL4, KIR2DS4, KIR3DL1, KIR3DL2, KIR3DL3, KLB, KLC1, KLC3, KLF15, KLF4, KLF7, KLF9, KLHL1, KLHL22, KLHL25, KLHL38, KLK1, KLK10, KLK11, KLK15, KLKB1, KLRF1, KNDC1, KNTC1, KPRP, KRT2, KRT24, KRT27, KRT33A, KRT34, KRT38, KRT4, KRT6C, KRT77, KRT78, KRTAP12-2, KRTAP5-8, KSR1, KTN1, L3MBTL3, L3MBTL4, LAG3, LAIR2, LAMB2, LAMC3, LAP3, LATS1, LATS2, LCE1D, LCNL1, LECT2, LENG9, LEPROT, LETM2, LGALS9C, LGR5, LGSN, LHFPL2, LIAT1, LILRB1, LILRB3, LILRB5, LIMCH1, LIMS2, LIPA, LIPG, LIPM, LLGL1, LLPH, LMBRD1, LMCD1, LMLN, LMOD3, LMTK2, LMX1A, LNPEP, LNX2, LONP1, LONRF1, LOXL4, LPA, LPCAT1, LPP, LRBA, LRFN4, LRIT1, LRP12, LRP1B, LRRC14B, LRRC32, LRRC34, LRRC37A3, LRRC4, LRRC45, LRRC46, LRRC52, LRRC70, LRRC8C, LRRCC1, LRRFIP1, LRRIQ4, LRRTM3, LRWD1, LSP1, LSR, LTF, LTK, LYG1, LYPLA1, LZTR1, LZTS2, MAB21L4, MACF1, MAGEL2, MAK16, MAMDC2, MAML1, MAML3, MAN1B1, MAN1C1, MAN2A1, MAN2A2, MAN2B2, MANBA, MAP2, MAP2K7, MAP3K13, MAP4K5, MAP9, MAPK11, MAPK6, MAPK8IP1, MAPK8IP3, MAPRE1, MARCHF8, MARVELD2, MAST4, MBIP, MBP, MC1R, MC5R, MCF2L2, MCM3AP, MCM7, MCM9, MCTP2, MDGA1, MDH1B, MDN1, ME3, MED1, MED11, MED19, MED25, MED9, MEF2D, MEGF10, MEGF6, MELK, MEOX2, METTL8, MFGE8, MFSD6, MGAT4A, MGAT5B, MIER1, MIER2, MIER3, MIF4GD, MINAR1, MINPP1, MIPEP, MIPOL1, MKI67, MKNK1, MKNK2, MLH1, MLLT6, MLPH, MMAB, MMP17, MMP2, MMP8, MOBP, MOCOS, MOCS1, MOCS3, MOS, MPEG1, MPHOSPH6, MPHOSPH8, MPRIP, MPV17L, MRGPRX3, MRPL32, MRPL34, MRPL35, MRPL49, MRPL52, MRPL53, MRPS11, MRPS2, MRPS21, MRPS5, MS4A6A, MS4A6E, MSH2, MSH4, MSH6, MST1, MTHFD2, MTIF2, MTMR10, MTMR11, MTMR2, MTMR4, MTMR7, MTRF1, MTUS1, MTUS2, MUC16, MUC2, MUC4, MUC5B, MUC7, MX2, MYF6, MYH1, MYH6, MYH7B, MYH8, MYL5, MYLK, MYO15A, MYO18A, MYO1B, MYO1H, MYO3B, MYO7A, MYO9A, MYT1L, N4BP2, NAA25, NACC2, NADK, NAGK, NAGLU, NAIF1, NANOG, NANOS3, NAPSA, NASP, NAT1, NBEAL1, NBN, NBPF3, NCAPG, NCAPH2, NCEH1, NCF1, NCKAP5L, NCOA3, NCOR2, NDRG1, NDRG2, NDST2, NDUFAF1, NDUFB10, NECAB2, NEDD4L, NEFH, NEIL1, NEK4, NEK9, NEU3, NEURL2, NEURL4, NF1, NFIB, NFIC, NFIL3, NFKBIE, NGRN, NHERF2, NINJ2, NINL, NIPAL1, NIT1, NKAIN3, NKD1, NLGN1, NLN, NLRC5, NLRP1, NLRP14, NLRP6, NMU, NMUR2, NNT, NOL11, NOL4, NOMO1, NOP10, NOSTRIN, NOTUM, NOXA1, NOXO1, NPC1, NPC1L1, NPEPPS, NPHP4, NPLOC4, NPM2, NPM3, NPNT, NPY1R, NQO1, NQO2, NR1D1, NR2C1, NR2E3, NR5A1, NR5A2, NRBF2, NRBP2, NRIP2, NRXN3, NSUN2, NT5C1B, NTMT2, NTNG1, NTRK1, NTS, NUCKS1, NUDT13, NUFIP2, NUP205, NUP42, NWD1, NXF1, NXNL1, NXPH1, OCA2, ODAD2, ODAD3, ODC1, ODF1, ODR4, OGDHL, OGFR, OLAH, OLFM2, OLFML1, OLFML2B, OMG, OPRL1, OSR2, OTOA, OTOP2, OTUD7B, OTULINL, OVOL2, OXCT1, P2RX6, PACSIN2, PADI3, PAF1, PAFAH1B2, PALB2, PAMR1, PANK1, PAPSS2, PAQR5, PARM1, PARN, PARP1, PARP3, PARP9, PAWR, PAX5, PAX8, PBX1, PCARE, PCDHA12, PCDHA5, PCDHB10, PCDHB2, PCDHB3, PCDHGA10, PCDHGA11, PCDHGA5, PCGF2, PCGF5, PCMT1, PCMTD1, PCSK4, PCYOX1, PDCD10, PDE3B, PDE4D, PDE4DIP, PDGFC, PDGFRA, PDK1, PDSS2, PDZD7, PEA15, PECR, PEG10, PELI2, PER1, PER2, PEX10, PEX11A, PEX13, PEX3, PEX5, PF4, PFAS, PFKL, PFKP, PFN1, PGAP1, PGC, PGD, PGPEP1, PHAX, PHC2, PHF1, PHF10, PHF2, PHLDA1, PHLPP2, PHTF2, PHYHD1, PI4KA, PIERCE1, PIGG, PIGN, PIK3R1, PIP4K2B, PIP4K2C, PITPNM2, PKD1, PKHD1, PKN2, PLA2G12B, PLA2G2F, PLA2G4C, PLA2G4F, PLA2G7, PLAAT4, PLCB2, PLCD4, PLD2, PLD5, PLEKHA6, PLEKHF1, PLEKHG4B, PLEKHN1, PLEKHO2, PLIN5, PLLP, PLOD1, PLRG1, PLXNC1, PLXND1, PML, PNPLA6, PNRC1, POC5, PODN, POFUT1, POFUT3, POGK, POLB, POLG, POLG2, POLK, POLR1A, POLR1B, POLR1D, POLR1H, POLR3C, POLR3F, POLR3GL, POM121C, POP1, POTEF, POU2F2, POU6F1, POU6F2, PPARG, PPARGC1A, PPCDC, PPFIBP1, PPIH, PPIP5K2, PPM1D, PPM1F, PPP1R14A, PPP1R1B, PPP1R3D, PPP2R2B, PPP2R2C, PPP2R5C, PPP5C, PRDM10, PRDM12, PRDM15, PRDM16, PRDM9, PREPL, PREX2, PRG2, PRG3, PRIMA1, PRKAB2, PRKCA, PRKCD, PRKCH, PRLH, PRLHR, PRNP, PROCA1, PROCR, PROM1, PROX2, PRPF18, PRPF31, PRPF38A, PRPSAP2, PRR14, PRR4, PRRT2, PRRT3, PRSS16, PRSS27, PRSS53, PRSS8, PRTFDC1, PRTG, PRUNE2, PSAT1, PSEN1, PSG3, PSG6, PSG8, PSMB3, PSMC5, PSMG2, PSORS1C1, PTCD3, PTCRA, PTGES2, PTGFR, PTGR2, PTGS2, PTK2B, PTPMT1, PTPN6, PTPN7, PTPRQ, PTRH2, PTX4, PXDN, PXN, QRFPR, QRICH1, QSER1, R3HCC1, RAB23, RAB28, RAB34, RAB3A, RAB40C, RAB8B, RABGGTA, RABL2A, RAD1, RAD51AP2, RAD51C, RAD52, RAD54L, RADIL, RAI1, RALGAPA1, RALY, RAMAC, RAMP1, RANBP2, RANBP3L, RANBP6, RAPH1, RASD2, RASGRP4, RASSF9, RBM20, RBM25, RBM27, RBM47, RBM8A, RBMS1, RBMXL1, RBP1, RDH14, RDH5, RECQL4, REEP3, REG3A, RETSAT, RFPL4A, RFTN1, RFX3, RGPD3, RGPD4, RGPD5, RGPD8, RGR, RGS18, RGS19, RGS7BP, RGS9, RHBDL1, RHBDL3, RHD, RHOBTB2, RHPN2, RILP, RIOK3, RIPK3, RIPK4, RNASE9, RND2, RNF111, RNF113B, RNF115, RNF125, RNF13, RNF135, RNF144B, RNF157, RNF2, RNF213, RNF220, RNF34, RNFT1, ROBO2, ROCK1, ROPN1L, RP1, RPAP1, RPAP3, RPH3A, RPL17, RPL31, RPL5, RPRD1A, RPS12, RPS24, RPS6, RPS6KA1, RPTN, RPUSD1, RRAGA, RRAS, RRH, RRM2, RRP12, RRP15, RRP1B, RRP7A, RSL1D1, RSPH10B2, RSPH4A, RSRC2, RTKN2, RTN3, RTN4RL1, RUNDC3A, RUNX1T1, RXFP2, S100A8, SAA1, SAA4, SAFB, SALL1, SAMD11, SAMD9, SAMM50, SARM1, SCARB1, SCEL, SCLT1, SCN3A, SCN8A, SCRG1, SCRIB, SCRN1, SDAD1, SDHAF2, SDR42E1, SEBOX, SEC14L1, SEC24D, SEC62, SECISBP2L, SELL, SEMA3D, SEPTIN10, SERF1A, SERINC3, SERINC4, SERPINB3, SERPINB4, SERPINC1, SERPIND1, SERPINI2, SERTAD1, SETD1A, SETD2, SETDB1, SEZ6L2, SF3A1, SFI1, SGCG, SGSM3, SGTB, SH2B1, SH2D4A, SH2D4B, SH2D7, SH3BP4, SH3GL1, SH3RF2, SH3TC2, SHANK2, SHC4, SIGLEC12, SIRAL2, SIRPB1, SIRPB2, SKAP2, SLA2, SLAIN1, SLC10A1, SLC11A1, SLC12A2, SLC12A6, SLC13A3, SLC16A1, SLC16A13, SLC17A4, SLC17A9, SLC19A2, SLC1A4, SLC20A2, SLC22A11, SLC22A14, SLC22A16, SLC22A24, SLC22A25, SLC22A3, SLC22A4, SLC22A7, SLC24A2, SLC25A33, SLC25A38, SLC26A11, SLC27A2, SLC29A1, SLC29A4, SLC2A13, SLC2A2, SLC2A4, SLC30A3, SLC34A3, SLC35E3, SLC36A2, SLC38A3, SLC38A7, SLC39A14, SLC43A2, SLC44A1, SLC44A3, SLC4A1AP, SLC4A3, SLC5A10, SLC6A15, SLC6A17, SLC6A4, SLC6A6, SLC7A11, SLC7A4, SLC7A8, SLC8A3, SLC9D1, SLCO1B3, SLCO1C1, SLFN12L, SLFN5, SLFNL1, SLITRK5, SLURP1, SMAGP, SMARCB1, SMC1B, SMC2, SMC4, SMCHD1, SMN1, SMN2, SMPD3, SMTN, SNAP29, SNAPC3, SNAPC4, SNCAIP, SNCB, SNTA1, SNUPN, SNURF, SNX13, SNX2, SNX24, SNX30, SOBP, SOD2, SORBS2, SORCS1, SORD, SOST, SOX8, SP1, SP140, SPAG11A, SPAG11B, SPAG9, SPARC, SPATA12, SPATA2, SPATA31H1, SPATS2, SPDEF, SPEF2, SPIB, SPINK5, SPINT1, SPINT4, SPOCK1, SPPL2A, SPRY1, SPTAN1, SPTB, SRFBP1, SRMS, SSBP1, SSC5D, SSH2, SSH3, SSNA1, SSPN, SSTR1, ST13, ST3GAL1, ST3GAL2, ST8SIA1, ST8SIA5, STAB2, STAG1, STAM2, STARD5, STAT3, STAT6, STEAP3, STK4, STMN1, STMN4, STRA6, STRC, STT3B, STYX, SUCLG2, SULT1A2, SUMO3, SUN2, SUPV3L1, SUSD2, SYCE1L, SYCE2, SYCP3, SYNCRIP, SYNJ2, SYT10, SYT15, SYT4, TAAR2, TAAR6, TAC4, TACC2, TACR2, TADA1, TAF1D, TAGAP, TANC2, TAOK1, TAOK2, TARM1, TBC1D1, TBC1D10A, TBC1D10B, TBC1D12, TBC1D19, TBC1D23, TBC1D3C, TBC1D3G, TBC1D3H, TBC1D8, TBC1D9B, TBX15, TBX6, TBXAS1, TCF12, TCF15, TCF7L2, TDG, TDRD5, TEAD4, TEDC2, TEK, TEKT4, TEKTL1, TELO2, TENT5A, TENT5B, TERT, TEX10, TEX101, TEX9, TF, TFAP2E, TFF3, TFR2, TG, TGIF1, TGM3, TGM7, TH, THBS1, THEM4, THEMIS, THPO, THRAP3, THSD7B, THYN1, TICAM2, TIE1, TIMD4, TIMM22, TIMM50, TINAGL1, TLCD1, TLCD3B, TLCD5, TLE1, TLN1, TLR5, TLR9, TLX3, TMBIM4, TMC1, TMCC1, TMCC2, TMEM119, TMEM125, TMEM131, TMEM161A, TMEM161B, TMEM163, TMEM174, TMEM177, TMEM184A, TMEM200C, TMEM213, TMEM222, TMEM231, TMEM52, TMEM54, TMEM61, TMEM71, TMEM79, TMPO, TMPRSS2, TMPRSS5, TMPRSS7, TMPRSS9, TMTC1, TMUB1, TNFSF11, TNK2, TNN, TNNI3K, TNP2, TNRC18, TNRC6B, TNRC6C, TOE1, TOLLIP, TOM1, TOP1MT, TOP2B, TOX, TOX3, TP73, TPI1, TPK1, TPM2, TPO, TPP1, TPP2, TPRKB, TPSB2, TPTE2, TRAF3IP3, TRAF5, TRAK1, TRARG1, TREML1, TREML2, TRHR, TRIM11, TRIM2, TRIM22, TRIM3, TRIM36, TRIM38, TRIM44, TRIM45, TRIM50, TRIML2, TRIO, TRIP10, TRIP11, TRIT1, TRNP1, TROAP, TRPC3, TRPM4, TRPV3, TSEN2, TSHZ3, TSKS, TSLIG3A, TSNAXIP1, TSPAN16, TSSC4, TTC12, TTC14, TTC17, TTC21B, TTC27, TTC31, TTC39A, TTC9, TTF2, TTLL10, TTLL12, TTLL3, TTLL6, TTLL7, TTLL9, TTYH2, TUBGCP2, TUBGCP3, TUBGCP6, TUFT1, TUT1, TXN2, TXNDC17, TXNRD2, TYMS, TYRO3, TYW2, UBA7, UBASH3A, UBE2D3, UBE2D4, UBE2O, UBE2U, UBQLN3, UBXN4, UBXN6, UCK2, UCKL1, UGGT2, UGT1A1, UGT1A10, UGT2B11, ULBP3, ULK1, ULK2, UMODL1, UNC119, UNC13A, UNC5A, UNK, UPF1, UROS, USP24, UTS2R, UVRAG, VAC14, VASH2, VAX1, VCAN, VCL, VCPIP1, VEGFC, VEZF1, VGLL3, VKORC1, VMA12, VMO1, VNN1, VPS13A, VPS26B, VPS26C, VPS35, VPS35L, VPS45, VSIG10, VXN, WARS1, WBP2NL, WDFY2, WDFY3, WDFY4, WDR19, WDR20, WDR27, WDR3, WDR31, WDR43, WDR47, WDR49, WDR54, WDR6, WDR75, WDR89, WDTC1, WFIKKN1, WFS1, WIPF1, WIPF2, WNK2, WNT1, WNT3, WNT6, WNT7B, XIRP1, XIRP2, XPO1, XRCC1, XRN1, XRRA1, XYLT1, YARS1, YEATS2, YIF1A, YIPF7, YTHDC1, YTHDC2, ZAR1, ZBED8L, ZBTB12, ZBTB24, ZBTB34, ZBTB37, ZBTB8B, ZC3H12A, ZC3H18, ZC3H4, ZC3H6, ZC3H7A, ZC3H7B, ZC3H8, ZCCHC7, ZCWPW1, ZDHHC24, ZDHHC3, ZEB1, ZEB2, ZFP90, ZFPM1, ZG16B, ZMYM1, ZMYND12, ZNF132, ZNF14, ZNF143, ZNF18, ZNF211, ZNF214, ZNF221, ZNF223, ZNF254, ZNF257, ZNF268, ZNF28, ZNF285, ZNF292, ZNF300, ZNF302, ZNF334, ZNF35, ZNF354A, ZNF362, ZNF365, ZNF384, ZNF398, ZNF418, ZNF419, ZNF430, ZNF432, ZNF433, ZNF436, ZNF438, ZNF469, ZNF491, ZNF492, ZNF493, ZNF501, ZNF512B, ZNF516, ZNF518B, ZNF525, ZNF532, ZNF536, ZNF556, ZNF558, ZNF563, ZNF566, ZNF57, ZNF571, ZNF587, ZNF609, ZNF638, ZNF644, ZNF648, ZNF658, ZNF660, ZNF677, ZNF678, ZNF680, ZNF681, ZNF697, ZNF700, ZNF704, ZNF709, ZNF713, ZNF721, ZNF761, ZNF773, ZNF79, ZNF790, ZNF799, ZNF808, ZNF823, ZNF844, ZNF845, ZNF846, ZNF860, ZNF880, ZNF91, ZNG1A, ZP1, ZP2, ZSCAN10, ZSCAN20, ZSCAN4, ZSWIM5, ZWILCH, ZXDC
